Paper: PMC4613905
Source: Rummagene, which extracts columns of genes from supplementary tables. Genes are given as human symbols even where the study used another organism, and not in the table's order.

Column: kccy-13-20-954454.nxml--A_E-box_regulators
Caption: that high mRNA expression of numerous circadian clock genes was associated with longer MFS (**Table 1**)  Association of RNA expression of circadian genes with metastasis free survival. RNA expression of CLOCK, PER1, PER2, PER3, CRY2, NPAS2 and RORC is significantly associated with better metastasis free survival (MFS) in patients with node-negative breast cancer (N = 766) in the univariate Cox analysis (HR < 1, P < 0.05). In contrast, TIMELESS is associated with worse MFS (HR > 1, P < 0.05, bold face). HR: hazard ratio, FDR: False discovery rate, 95% CI: (95% confidence interval)Prognostic factor (RNA expression)CLOCKARNTLPER1PER2PER3CRY1CRY2NPAS2ARNTL2BHLHE40BHLHE41B) D-box regulators:DBPNFIL3C) RORE-box regulators:RORARORBRORCNR1D2D) TIMELESS:TIMELESS
Genes (18): BHLHE40, BHLHE41, BMAL1, BMAL2, CLOCK, CRY1, CRY2, DBP, NFIL3, NPAS2, NR1D2, PER1, PER2, PER3, RORA, RORB, RORC, TIMELESS
